Source: Rummagene, which extracts columns of genes from supplementary tables. Genes are given as human symbols even where the study used another organism, and not in the table's order.

Genes (18): ADAR, ALKBH1, ALKBH5, BUD23, DKC1, FTO, METTL1, METTL14, METTL3, NSUN2, NSUN4, NSUN5, NSUN6, PUS10, PUS7, WDR4, YBX1, YTHDC1
Column: MCO2-6-e70042.nxml-TABLE_2-Regulator

Paper: PMC11718328
